Source: Rummagene, which extracts columns of genes from supplementary tables. Genes are given as human symbols even where the study used another organism, and not in the table's order.

Genes (21): CCDC144A CSAG1 KCNH1 CDK6 ABCD1 NUPR1 MAGEA2 ZNF518B PLEKHG1 MDGA1 GABRA3 SNAI2 ANKRD30B EZR LYPD1 MAGEA3 LAMP3 ARSI OCIAD2 GPR39 EVA1C
Column: v1.xml-Table_3-Gene_ID

Genes (5): CPNE5 SERINC5 CADPS ITGA10 NUP188
Column: v1.xml-Table_4-Genesymbol

Genes (46): GXYLT2 SLC25A27 FOXR2 ACSS2 PCMTD2 ANKRD10 SNX7 ZNF320 F5 NR1D2 RAPGEF4 ANO4 ARID5B TSC22D1 ZCCHC14 CD44 CAMLG SPATA13 CYP39A1 MRAP2 RPL15 TAPT1 WDR17 AMFR AIG1 TMEM230 CD59 PDZRN3 TBC1D19 AMD1 ANGPTL7 ETNK2 FBXO32 ST8SIA6 MCTP1 ABCA5 NOSTRIN NIPAL3 ZNF844 GAPDHS RPL22 GNG7 MBNL2 ARB2A SLITRK6 HPS5
Column: v1.xml-Table_5-Gene_symbol

Paper: PMC3724517
